Source: Rummagene, which extracts columns of genes from supplementary tables. Genes are given as human symbols even where the study used another organism, and not in the table's order.

Genes (10): HSD3B2, ATF2, PRKACA, CYP21A2, CYP11A1, CYP11B2, ATP2B4, CREM, GAPDH, CREB1
Column: IENZ_A_2610034_SM2943.docx-3-Protein

Paper: PMC12781950
